Source: Rummagene, which extracts columns of genes from supplementary tables. Genes are given as human symbols even where the study used another organism, and not in the table's order.

Genes (10): ADRB1, BMPER, EPB41L1, JAG1, MAP1A, NCS1, PUM2, SLC25A30, SYNE1, TRIP11
Column: iyad025.nxml--Human_ortholog
Caption: genes with a loss of flight ability that also have a clear human ortholog (**Table 1**)  Top candidate genes with human orthologsEPB41L1SYNE1MAP1ABMPERJAG1NCS1ADRB1TRIP11SLC25A30PUM2

Paper: PMC10078915
